Paper: PMC11283501
Gene lists read by software from the paper's tables and supplementary files (Rummagene). Names were converted to human gene symbols, whatever the organism studied; row order is not kept.

Column: 41419_2024_Article_6913.nxml-Table_1-Patient_ID; 41419_2024_6913_MOESM12_ESM.xlsx-cell_number-Unnamed_0
Genes (9): C12orf57, C2, C3, C4A, C5, C6, C7, C9, SUPT20H

Column: 41419_2024_6913_MOESM9_ESM.xlsx-GSEA-Glycolysis-Table_S4_200_glycolysis_genes_from_MSigDB
Genes (43): ABCB6, ADORA2B, AGL, AGRN, AK3, AK4, AKR1A1, ALDH7A1, ALDH9A1, ALDOA, ALDOB, ALG1, ANG, ANGPTL4, ANKZF1, ARPP19, ARTN, AURKA, B3GALT6, B3GAT1, B3GAT3, B3GNT3, B4GALT1, B4GALT2, B4GALT4, B4GALT7, BIK, BPNT1, CACNA1H, CAPN5, CASP6, CD44, CDK1, CENPA, CHPF, CHPF2, CHST1, CHST12, CHST2, CHST4, CHST6, CITED2, CLDN3

Column: 41419_2024_6913_MOESM9_ESM.xlsx-GSEA-Glycolysis-Unnamed_1
Genes (43): CLDN9, CLN6, COG2, COL5A1, COPB2, CTH, CXCR4, CYB5A, DCN, DDIT4, DEPDC1, DLD, DPYSL4, DSC2, ECD, EFNA3, EGFR, EGLN3, ELF3, ENO1, ENO2, ERO1A, EXT1, EXT2, FAM162A, FBP2, FKBP4, FUT8, G6PD, GAL3ST1, GALE, GALK1, GALK2, GAPDHS, GCLC, GFPT1, GFUS, GLCE, GLRX, GMPPA, GMPPB, GNE, GNPDA1

Column: 41419_2024_6913_MOESM9_ESM.xlsx-GSEA-Glycolysis-Unnamed_2
Genes (43): GOT1, GOT2, GPC1, GPC3, GPC4, GPR87, GUSB, GYS1, GYS2, HAX1, HDLBP, HK2, HMMR, HOMER1, HS2ST1, HS6ST2, HSPA5, IDH1, IDUA, IER3, IGFBP3, IL13RA1, IRS2, ISG20, KDELR3, KIF20A, KIF2A, LCT, LDHA, LDHC, LHPP, LHX9, MDH1, MDH2, ME1, ME2, MED24, MERTK, MET, MIF, MIOX, MPI, MXI1

Column: 41419_2024_6913_MOESM9_ESM.xlsx-GSEA-Glycolysis-Unnamed_3
Genes (43): NANP, NASP, NDST3, NDUFV3, NOL3, NSDHL, NT5E, P4HA1, P4HA2, PAM, PAXIP1, PC, PDK3, PFKFB1, PFKP, PGAM1, PGAM2, PGK1, PGLS, PGM2, PHKA2, PKM, PKP2, PLOD1, PLOD2, PMM2, POLR3K, PPFIA4, PPIA, PPP2CB, PRPS1, PSMC4, PYGB, PYGL, QSOX1, RARS1, RBCK1, RPE, RRAGD, SAP30, SDC1, SDC2, SDC3

Column: 41419_2024_6913_MOESM9_ESM.xlsx-GSEA-Glycolysis-Unnamed_4
Genes (28): SDHC, SLC16A3, SLC25A10, SLC25A13, SLC35A3, SLC37A4, SOD1, SOX9, SPAG4, SRD5A3, STC1, STC2, STMN1, TALDO1, TFF3, TGFA, TGFBI, TKTL1, TPBG, TPI1, TPST1, TXN, UGP2, VCAN, VEGFA, VLDLR, XYLT2, ZNF292
